Paper: PMC4695889
Gene lists read by software from the paper's tables and supplementary files (Rummagene). Names were converted to human gene symbols, whatever the organism studied; row order is not kept.

Column: cancers-07-00889.nxml--Antioxidant
Caption: examined in lung and liver tumors compared to surrounding normal tissues are summarized in **Table 3**  Summary of changes in levels of redox components examined in tumor and normal surrounding tissues 1TXNRD1TXNPRDX1GPX1GPX2GPX4GSRGCLCGSSGLRXGGT1GSTA1GSTP1SOD1CATG6PDAscorbic acidUric acid
Genes (16): G6PD SOD1 TXNRD1 GSR GGT1 GSTP1 CAT GLRX TXN GSTA1 PRDX1 GSS GPX4 GCLC GPX2 GPX1
